Paper: PMC12131695
Gene lists read by software from the paper's tables and supplementary files (Rummagene). Names were converted to human gene symbols, whatever the organism studied; row order is not kept.

Column: JIPB-67-1467-s002.xlsx-S1-Unnamed_2; JIPB-67-1467-s002.xlsx-S1-Unnamed_3
Genes (6): BAG6 C6orf47 CLIC1 GPANK1 MSH5 PRB3
